Paper: PMC6933412
Gene lists read by software from the paper's tables and supplementary files (Rummagene). Names were converted to human gene symbols, whatever the organism studied; row order is not kept.

Column: JCMM-24-588-s006.xlsx-Sheet1-Unnamed_1
Caption: sets was conducted based on |log2FoldChange| > 1.0 and P value < .05 (Table **S2**)  Click here for additional data file
Genes (382): ABHD17C, ACKR1, ADAM9, ADAMTS1, ADAMTS15, ADAMTS3, ADH1B, ADRB2, AGR2, AGR3, AHNAK2, ALDH3B1, AMD1, ANK2, ANKRD22, ANLN, ANO1, ANXA10, ANXA3, AP1M2, APOLD1, ARHGAP32, ARL14, ASAP2, ASL, ASS1, ATP1B1, AVPR1A, B3GNT3, BAIAP2L1, BCAS1, BCL2L15, BIK, BLACAT1, BMAL2, BTG2, C19orf33, C1orf116, CACNB3, CAMK2N1, CAPN8, CBLC, CCDC9B, CCL2, CCL8, CCN5, CCND1, CD163, CD46, CDC42BPA, CDCP1, CDH3, CDS1, CEACAM5, CEACAM6, CEP55, CFD, CFP, CGN, CH25H, CHL1, CHMP4C, CHRDL1, CLDN1, CLDN12, CLDN23, CLDN7, CORO2B, COXFA4L3, CREB3L4, CREM, CSRNP1, CST1, CST4, CTSE, CTTN, CYB5D1, CYP4F3, DCBLD1, DCUN1D3, DPT, DSG2, EDNRB, EFNA1, EFNB2, EHF, ELF3, ELMO1, ELMO3, EMP1, ENC1, EPPK1, EPS8L1, EPS8L3, ERBB3, ESRP1, EXPH5, F8, FA2H, FAHD1, FAM107A, FAM3D, FANCI, FAT1, FBXO32, FCN1, FERMT1, FGD6, FGR, FHL2, FLNB, FLRT3, FOLR2, FOSB, FOXL1, FOXQ1, FPR1, FUT2, FUT3, FXYD1, FXYD3, GALNT12, GALNT3, GALNT7, GCNT3, GDPD3, GINS1, GIPC1, GJB2, GJB3, GNG7, GPX3, GRAMD2B, GRK3, GRTP1, GTF2IRD1, H1-0, H2AC6, H2BC21, H2BC5, HAS1, HAS2, HDHD3, HMOX1, HOXB7, ID4, IFI27, IFT172, IL18RAP, IL1B, IL6, IL6R, INAVA, IPO4, IRF6, IRS1, ISG15, ITGA2, ITGA3, ITGA6, JPT1, JUP, KANK3, KCNK1, KCNN4, KDM6B, KLF5, KLHL15, KLK10, KLK7, KRT18, KRT19, KRT23, KRT7, KRT8, KRTCAP3, LAD1, LAMB3, LAMC2, LCN10, LCN2, LDAF1, LEMD1, LGALS3BP, LGALS4, LIFR, LILRB2, LIPH, LLGL2, LMO7, LPCAT4, LRRN3, LSR, LY6E, LYVE1, MACC1, MAL2, MBOAT2, MCU, MDK, MEDAG, MELK, MGAT4B, MISP, MLPH, MMP11, MMP19, MMRN1, MPZL2, MSLN, MST1R, MTMR11, MTUS2, MUC1, MUC20, MYC, MYH14, MYO1G, MYO6, MYRIP, NECTIN4, NEK2, NET1, NFATC1, NFATC2, NFE2L3, NFIL3, NMU, NPR1, NQO1, NR4A1, NR4A3, NREP, NTRK2, NXPE3, OAS1, OASL, OCIAD2, ODC1, OSR1, PAFAH1B3, PARP4, PDE3B, PDZK1IP1, PENK, PERP, PHACTR1, PHLDA2, PI3, PIM1, PLAC9, PLBD1, PLEK2, PLEKHA7, PLPP2, PLPP3, PLS1, PNRC1, PPL, PPP1R13L, PRELID2, PRKCI, PRR15, PRR15L, PRRG4, PRSS8, PRXL2B, PTGDS, PTK6, PTPRF, PTPRH, PTX3, RAB25, RAB27B, RAB39B, RAPGEFL1, RASD1, RHBDL2, RHPN2, RIOK1, RMI2, RTP4, RUSC1, S100A11, S100A12, S100A14, S100A16, S100A6, S100P, S1PR1, SACK1H, SAMD12, SCARA5, SCN3A, SDC1, SDC4, SDK1, SDR16C5, SELE, SEMA4B, SERPINB5, SFN, SFTA2, SGK1, SGPP2, SH2D4A, SHE, SHROOM3, SLC16A5, SLC39A11, SLC39A4, SLC41A1, SLC44A4, SLC4A11, SLC6A14, SLIT3, SLPI, SMAGP, SOCS2, SOCS3, SORD, SOX17, SOX4, SPA17, SPINT1, SPINT2, SRD5A3, ST14, ST6GALNAC1, STAP2, STIL, STK39, STYK1, TFAP2A, TFF1, TFF2, THBD, TIGD1, TJP3, TLNRD1, TMC4, TMC5, TMEM170B, TMEM45B, TMEM54, TMEM88, TMPRSS3, TMPRSS4, TMTC1, TNFRSF21, TOP2A, TOP6BL, TRIM29, TRIM31, TRPM4, TSPAN1, TSPAN15, TSPAN7, TSPAN8, TSPO, TSPOAP1, TSPYL2, TUFT1, TWIST2, UBE2C, UBE2T, USH1C, USP54, VANGL1, VILL, VSIG2, WFDC2, WNT5A, WT1, XDH, YIF1B, ZBTB21, ZFP36, ZG16B, ZNF185, ZNF331, ZWINT

Column: JCMM-24-588-s006.xlsx-Sheet1-Unnamed_2
Caption: sets was conducted based on |log2FoldChange| > 1.0 and P value < .05 (Table **S2**)  Click here for additional data file
Genes (391): AASS, ABCA5, ABHD17C, ACACB, ACADL, ACADM, ACAT1, ACSL5, ADAM8, ADAM9, ADGRF1, ADHFE1, ADORA2B, AGR2, AHNAK2, AKAP7, ALDH6A1, ALDOA, ALKAL2, AMIGO2, ANGPTL1, ANKRD22, ANLN, ANXA2, ANXA3, AOC1, AOX1, AP1S3, APOL1, AQP5, ARHGAP26, ARHGAP27, ARHGEF26, ASAP2, ASF1B, ASPHD2, ASPM, B3GNT3, BACE2, BBIP1, BCAS1, BEAN1, BHLHE40, BIK, BIRC5, BLACAT1, BMAL2, BMP4, BPGM, BTG2, BUB1B, C19orf33, C1GALT1, CAPG, CAPN8, CAVIN2, CBFA2T3, CCDC69, CCL20, CCNA2, CCNB1, CD55, CD58, CD9, CDC20, CDCA7, CDCP1, CDH3, CDK1, CEACAM1, CEACAM5, CEACAM6, CELSR1, CEMIP, CENPF, CENPK, CENPU, CEP55, CERS4, CIRBP, CKLF, CKS1B, CKS2, CLDN18, CLDN23, CLDN4, CLIC1, CLIC3, CNNM4, COL10A1, COL11A1, COL17A1, CORO2A, COXFA4L3, CRIP1, CSTB, CTSE, CXCL12, CXCL5, CYB5A, DIRAS3, DKK1, DLGAP5, DMD, DNM2, DNTTIP1, DPT, DTNA, E2F8, ECHDC3, ECM1, ECT2, EDAR, EDNRB, EFNA4, EFNA5, EFNB2, EGLN3, ELF4, ELL2, ELOVL2, ELOVL6, EPHA2, EPHX1, EPHX4, EPPK1, EPS8L1, EPS8L3, ERO1A, ERO1B, ESRRG, EZH2, EZR, F11R, FA2H, FAM107A, FANCI, FAT1, FERMT1, FGD6, FGFR1, FHL2, FIGN, FKBP11, FN1, FOXQ1, FREM1, FUT3, FXYD3, GALE, GALNT5, GAPDH, GCNT3, GJB2, GJB3, GKAP1, GOLM1, GPR155, GPRC5A, GPX2, GSTA4, HK2, HMMR, HOXA10, HOXB7, HOXC6, HS3ST1, ID1, IFI27, IGF2BP3, IGFBP3, IGFL2, IL1RAP, IL1RN, INAVA, INHBA, ISG15, ITGA2, ITGA3, ITGB4, ITPR3, JADE1, JPT1, KAT2B, KCNJ8, KCNK1, KCNN4, KIF11, KIF14, KIF2C, KIF4A, KLF15, KLF5, KLHL13, KLK10, KRT19, KRT7, KYNU, LAD1, LAMA3, LAMB3, LAMC2, LCN2, LDAF1, LDHA, LEMD1, LGALS3, LGALS3BP, LIFR, LIPH, LMO3, LMO7, LOXL2, LPCAT4, LY6E, MACC1, MAD1L1, MAD2L1, MAL2, MALL, MAMDC2, MARCKSL1, MBOAT2, MCOLN3, MCU, MELK, MET, MGLL, MIA, MISP, MKI67, MLPH, MMP11, MPP1, MREG, MSLN, MST1R, MT1E, MT1F, MT1G, MT1H, MT1HL1, MT1M, MT1X, MT2A, MTERF2, MTMR11, MUC13, MUCL3, MX2, MXD1, MYEOV, MYOF, MYRF, MYRIP, NAA16, NDC80, NECTIN4, NEK2, NFE2L3, NFIA, NHS, NIBAN1, NMI, NMU, NQO1, NUF2, NUSAP1, OAS1, OASL, OCIAD2, OSBPL10, OSBPL3, PAK3, PCLAF, PDK4, PERP, PFKP, PGK1, PHLDA2, PI3, PITX1, PKM, PLAC8, PLAU, PLAUR, PLCB1, PLEK2, PLPP4, PMAIP1, PPP1R3B, PRC1, PRR15, PRR5L, PRXL2B, PTGER4, PTK6, PTPRR, PTPRS, PTTG1, PTTG1IP, RACGAP1, RHBDL2, RMI2, RNF183, RNF39, RRM2, RTP4, RYR2, S100A10, S100A11, S100A14, S100A16, S100A6, S100P, SAMD9, SAT2, SDC1, SDR16C5, SEC11C, SERPINB5, SERPINI1, SETBP1, SFN, SFTA2, SGPP2, SHCBP1, SHISA2, SIDT2, SLC16A10, SLC17A4, SLC25A45, SLC2A1, SLC44A4, SLC4A11, SLC6A14, SLC6A8, SLC9B2, SLCO4A1, SLPI, SMAGP, SOCS7, SORD, SOX4, SSR4, STIL, STYK1, TAGLN2, TENT5C, TFAP2A, TFF1, TGFBR3, TIGD1, TM4SF1, TMC5, TMEM154, TMEM45B, TMPRSS3, TMPRSS4, TMSB10, TMT1A, TNFRSF21, TOP2A, TPBG, TPX2, TREM1, TRIM16, TRIM29, TRIM31, TRIM59, TRIP13, TRPM4, TRPV6, TSPAN1, TSPAN8, TTN, TUBA4A, UBE2C, UBE2S, UBE2T, ULBP2, UPP1, USH1C, VILL, VSIG2, WFDC2, WNT2, XBP1, ZG16B, ZMAT1, ZWINT

Column: JCMM-24-588-s006.xlsx-Sheet1-Unnamed_3
Caption: sets was conducted based on |log2FoldChange| > 1.0 and P value < .05 (Table **S2**)  Click here for additional data file
Genes (297): ABHD17C, ACAP1, ACHE, ACOT9, ACSL5, ACTG2, ADCY8, ADH4, AGO2, AGR2, AHNAK2, AHR, AKAP7, ALB, ALLC, ANHX, ANKRD7, ANOS1, ANTXR2, AOAH, AOC1, APLP1, APOL1, ARHGAP36, ARHGEF16, ARMH4, ATG16L1, ATOH1, ATP1A2, ATP6V0A4, BNIP3, BPIFB1, BRD9, BTG2, C19orf33, C1orf87, C4BPB, C5, CA9, CACNG3, CALML4, CAMK2N1, CAPN8, CASQ2, CCL13, CCN5, CD55, CDC20, CDC42EP5, CDH13, CDR2L, CEACAM1, CEACAM5, CEMIP, CHST9, CIDEC, CLDN15, CLDN18, CLMP, CNN1, CORO2A, CRIP1, CSDC2, CTNND2, CTRL, CTSE, CXCL5, CXCL6, CXCR1, CYP3A5, DHRS2, DLG4, DMP1, DMRTC2, DQX1, EFNA2, EFNB2, EGF, EPHA4, EPS8L3, ERC2, ERO1B, ERP27, ESPN, FAM151A, FCN3, FGL1, FNDC8, FOXD1, FXYD2, FXYD3, GABRP, GCSAML, GJA10, GJB2, GLS2, GLT1D1, GMNN, GPRC5A, GREM2, GSC2, H2BC12L, HBD, HEPH, HGFAC, HJURP, HOGA1, HOXA1, HOXC6, HPGD, HRCT1, HSPB2, HTR3C, IGFBP3, INSL5, INSL6, INSM2, IQUB, ISL2, JAKMIP1, KCNJ16, KCNJ5, KCNJ6, KCNK1, KCNK15, KCNN4, KLF5, KLHL25, KLHL32, KLK1, KLK10, KRT19, KRT20, KRT6A, KRT75, LAMA3, LAMB3, LGALS2, LHCGR, LIAS, LMOD1, LOX, LRRC10B, LRRC31, LRRC43, LRRC66, LRRC72, LY6E, LYPD5, MAB21L2, MALL, MCF2L2, MIA, MMP28, MOGAT1, MORC1, MORN3, MRGPRX2, MSLN, MST1R, MTMR11, MUC13, MUC15, MUC5AC, MYB, MYEOV, MYH11, MYL7, MYOCD, NBL1, NEURL3, NEUROG1, NEXN, NHS, NMU, NOXO1, NQO1, NR1I2, NRG4, NT5E, NUTM1, ODAPH, OR2C3, OTOGL, PACSIN1, PCARE, PCBP3, PCDHB13, PCDHB5, PCOLCE2, PCSK5, PDE10A, PGBD5, PHLDA2, PI3, PIDD1, PIK3AP1, PKDCC, PLEK2, PLK5, PLN, PM20D1, POR, PPARG, PPP1R14C, PRB3, PRDM6, PROX1, PRPF40B, PRRT3, PSCA, PSG3, PTK6, PURB, QTRT1, RAB39B, RBP1, RBP3, REG3G, RGS22, RIC3, RPS6KB2, RRAS, RSPO4, S100A12, S100A6, S100P, SDR16C5, SEL1L, SERPINA5, SERPINI1, SFN, SGCZ, SIGLEC5, SLC1A2, SLC1A6, SLC24A3, SLC25A21, SLC28A2, SLC35F3, SLC38A4, SLC39A4, SLC5A6, SLC68A1, SLC6A14, SLMAP, SMOC2, SNAI1, SNX8, SORBS2, SOST, SPMAP1, SPON1, SPSB4, SRY, SSTR4, STEAP1, SYNPO2, SYTL2, TCAP, TEC, TEX11, TIMM50, TMCO4, TMED6, TMEM45B, TMEM52, TMEM63C, TMPRSS4, TMSB4Y, TOMM40L, TPM2, TPST2, TRIM31, TRIM46, TRUB2, TSPAN1, TTYH2, UBE2S, UBQLNL, USP29, USP44, USP51, VEPH1, VIPR2, VPS37D, VSIG2, VSTM2L, WNT2, WNT7A, WWC2, XAF1, XDH, ZBED6, ZFP92, ZNF408, ZPBP

Column: JCMM-24-588-s006.xlsx-Sheet1-Unnamed_4
Caption: sets was conducted based on |log2FoldChange| > 1.0 and P value < .05 (Table **S2**)  Click here for additional data file
Genes (322): ABCC5, ACTMAP, ADCY7, ADPRM, AHCY, AKAP19, AKR7A3, ALG12, ALG13, ALKBH7, ANKRD36, ANKRD53, ANKRD54, ARPC4-TTLL3, ASB18, ASPN, ASXL1, ATAT1, ATG16L2, ATP5F1D, AVP, BCKDK, BET1L, BHLHA15, BTG2, BUB1B, C19orf12, CACNB3, CACNG3, CAPN3, CATSPERG, CAVIN1, CCDC14, CCDC146, CCDC177, CCDC196, CCDC69, CCN1, CCN2, CDK3, CEP135, CEP170, CHCHD5, CHRNE, CLEC4M, CLIC3, CMSS1, CNGB1, COL16A1, COL1A1, COL3A1, COL4A5, COL5A1, COL5A2, CPAP, CPNE7, CPT2, CSDC2, CSNK2A2, CTSK, DDX39A, DDX5, DDX51, DHRS12, DIS3L, DLEU7, DMWD, DNM3, DOC2B, DOCK11, DPH5, DPYSL3, DTNA, DUX4, DYNLT4, ECE2, ECSIT, EDA, EEF1AKMT3, EGR1, EGR2, EIF3G, EIF3J, EIF4B, EMD, EMP1, EPM2AIP1, EPO, ERN1, ETV2, EXOC3L1, FAM111A, FAM156A, FAM156B, FBXW12, FDX1, FHL2, FICD, FITM1, FXN, FZD9, GCM1, GEM, GFER, GLTP, GNMT, GOLGA6L7, GPHB5, GPR146, GPR68, GRID2, GRK4, GTF2F1, H3C6, HACD4, HDAC11, HDDC3, HINT2, HLA-DRA, HM13, HNF1B, HS6ST2, HSD17B8, HSPB9, HTR3E, HYKK, ICMT, IER2, IFT80, IGBP1, IL12RB2, IL27, IMP4, IMPDH2, INKA2, INTS6L, IPO4, JAGN1, KAT2A, KATNB1, KCNMB1, KCTD19, KLF12, KLF7, KLHL38, KLHL8, KPNA2, KRT3, KRT74, KRT85, KRT9, KRTAP10-8, KRTAP19-2, LACC1, LANCL3, LAT, LCE1A, LENG9, LIF, LIPN, LKAAEAR1, LMAN1L, LPAR3, LRRC3C, LUC7L3, LUM, LYRM4, MACO1, MAP2K2, MARVELD1, MATCAP1, MBNL1, MC1R, MICALL2, MICOS10-NBL1, MLST8, MMP17, MOAP1, MOGAT3, MRC2, MRNIP, MRPL54, MT-ND6, MT1X, MYG1, MYH7, NAA11, NAB1, NDC80, NFIC, NFKBIL1, NKTR, NLE1, NLRP1, NME6, NOA1, NREP, NRTN, NUDT18, OR1E1, OR1L3, OR5K3, OR9Q1, OSBPL10, OSBPL3, OTOS, PABPC4, PAK4, PALLD, PAM16, PATL2, PBX4, PDCD2, PES1, PEX10, PEX16, PFDN6, PGAP6, PJVK, PLAUR, PLCB2, PLEKHA2, PLK3, PLXDC1, PLXNA3, PM20D1, POLR1D, POLR1E, POLR2J2, POM121L12, POSTN, PQBP1, PRELID1, PRKCSH, PRR35, PRSS16, PUS3, QTRT1, R3HCC1, RAB3D, RAB7B, RASL10A, RASL10B, RFESD, RGS10, RND3, RRS1, SAR1B, SBK2, SCGB1C1, SCLY, SEC31B, SGCD, SGF29, SGTA, SLC17A7, SLC1A4, SLC25A15, SLC30A2, SLC35E1, SLC35G1, SLC38A3, SLX9, SMC6, SND1, SPAG5, SPARC, SPDYC, SPTBN2, SPX, SRM, SRPRA, SRPRB, SSC4D, SSNA1, SSR3, SSX2, SSX5, ST6GALNAC4, STAT2, SULF1, SYT15, SYTL2, TAAR5, TADA2B, TAF10, TEAD4, TEX13B, TEX261, THY1, TIMM9, TMEM150A, TMEM18, TRANK1, TRIO, TUBGCP4, UACA, UBC, UBE2B, UBE2F, UMOD, UTS2R, VMP1, VPS4A, WDR83, WDR93, XAF1, XTBD1, ZC2HC1B, ZDHHC12, ZFC3H1, ZMIZ2, ZNF205, ZNF385C, ZNF469, ZNF524, ZNF592, ZNF689, ZNF704, ZNF706, ZSCAN2, ZSWIM8
